Paper: PMC7572722
Gene lists read by software from the paper's tables and supplementary files (Rummagene). Names were converted to human gene symbols, whatever the organism studied; row order is not kept.

Column: v1.xml-Table_1-Focal_Adhesion
Genes (9): ACTN2, CCND1, EGFR, ITGA1, ITGA10, ITGA5, LAMB1, MYLK, PDGFA

Column: v1.xml-Table_1-Unnamed_6
Genes (5): ITGA1, ITGA10, ITGA5, LAMB1, SDC2

Column: v1.xml-Table_2-Unnamed_0
Genes (28): BACH1, BCL2L11, FGF13, FTH1, FTL, G6PD, GCLC, GCLM, GSTM1, HMOX1, MAFF, MAFG, MAFK, ME1, NFE2L2, NQO1, NQO2, PSMA1, PSMA4, PSMB3, PSMB6, SLC7A11, SOD3, SQSTM1, TFE3, TGFB1, TGFB2, TXNRD1
